Paper: PMC3852754
Source: Rummagene, which extracts columns of genes from supplementary tables. Genes are given as human symbols even where the study used another organism, and not in the table's order.

Column: pone.0081921.s003.xlsx-Sheet1-Gene_Symbol
Caption: the extracellular space and plasma membrane in the GO subcellular localization annotation (Figure 3A) (**Table S3**)  GO subcellular localization annotation of 611 N-glycoproteins identified. (XLSX)  Click here for additional data file
Genes (528): A2M, A4GALT, ABCA1, ACP2, ADAM10, ADAM17, ADAM9, ADAMTS12, ADAMTS15, ADAMTS7, ADGRG6, AFM, AFP, AGRN, AHCY, AHSG, ALB, ALCAM, ALDH1A1, ALDOA, ALDOC, AMIGO2, ANGPT1, ANGPTL2, ANGPTL3, ANGPTL4, ANO1, ANPEP, ANTXR1, APLP1, APOB, APOD, APOH, APOM, APP, ARHGAP24, ARHGEF11, ASAH1, ASGR2, ASPH, ATF6B, ATP1B3, ATP6AP1, ATRN, AXL, AZGP1, B3GNT2, BAMBI, BCAM, BCHE, BGN, BMP1, BMP2, BMP4, BMP6, BPNT2, BRD4, BSG, BTD, BTN2A1, C1R, C1S, C2, C3, C4BPB, CADM1, CALML5, CALR, CALU, CANT1, CAPN2, CAST, CCT3, CD151, CD276, CD33, CD44, CD46, CD47, CD58, CD7, CDH17, CDH2, CDH5, CDH6, CDHR5, CEACAM1, CEACAM6, CELSR1, CELSR2, CEMIP2, CENPF, CERT1, CES1, CFH, CHST11, CLDND1, CLIC1, CLMP, CLN5, CLU, COCH, COL12A1, COL14A1, COL3A1, COL5A2, COL6A1, COL6A2, COL6A3, COL7A1, COPB1, CP, CPA4, CPD, CPE, CPQ, CPVL, CREG1, CRELD2, CRLF1, CRTAP, CSF1, CSF2, CSF2RA, CTBS, CTSA, CTSB, CTSC, CTSD, CTSH, CTSL, CTSV, CTSZ, DAG1, DCBLD1, DCBLD2, DCN, DKK1, DKK3, DNER, DPP4, DSC2, DSG1, DSG2, DSP, ECE1, ECM1, EEF1A1, EFNA1, EFNA3, EFNA4, EFNA5, EFNB1, EGFR, EIF4B, EIF5B, EML4, ENO1, ENPP1, ENPP2, ENTPD5, EPHA2, EPHB2, ERAP1, ERAP2, ERBB3, ERCC6, EXT1, EXT2, F2, F3, F5, FAT1, FBLN1, FBN1, FBN2, FCGBP, FCGRT, FGB, FGFR3, FGFR4, FGFRL1, FLNA, FLNB, FLRT2, FN1, FSTL1, FSTL3, FUCA1, FUCA2, G3BP2, G6PD, GAA, GALNS, GALNT11, GALNT5, GAPDH, GBA1, GCNT2, GCNT3, GDF11, GDF15, GFRA1, GGH, GGTLC2, GLB1, GLCE, GLG1, GNPTG, GNS, GOLM1, GPC1, GPC3, GPI, GPNMB, GRN, GUSB, HGSNAT, HMGB2, HNRNPC, HNRNPD, HP, HPX, HRG, HS2ST1, HSP90AA1, HSP90AB1, HSP90B1, HSPA13, HSPA8, HSPB1, HSPG2, HYOU1, ICAM1, ICAM2, ICOSLG, IFNAR2, IGF2R, IGFBP3, IGFBPL1, IGSF8, IL13RA2, IL17RA, IL1R2, IL6R, IL6ST, IL7R, INHBB, INHBE, INSR, ITGA1, ITGA2, ITGA3, ITGA5, ITGA6, ITGAV, ITGB1, ITGB5, ITIH2, IWS1, JAG1, KHSRP, KIRREL1, KNG1, KRT1, KRT10, KRT18, KRT9, L1CAM, LAMA3, LAMA4, LAMA5, LAMB1, LAMB2, LAMC1, LAMP1, LAMP2, LCN2, LDLR, LFNG, LGALS3BP, LGMN, LIF, LIN7C, LIPA, LMNA, LNPEP, LOX, LOXL2, LOXL4, LRG1, LRP1, LRP10, LRP11, LRP4, LRP5, LRPAP1, LTBP1, LTBP3, LTBP4, LTBR, LUM, LYVE1, LYZ, M6PR, MAN2A1, MAN2B1, MANBA, MARCKS, MASP1, MBTPS1, MERTK, MET, MFGE8, MGAT4B, MGAT5, MIA3, MICA, MICB, MINPP1, MPZL1, MRC2, MSLN, MST1, MYRF, NAGLU, NCR3LG1, NCSTN, NECTIN1, NEO1, NEU1, NMB, NOP56, NPC1, NPM1, NPTX1, NRCAM, NRP1, NRP2, NT5E, NUP210, NUP98, NXPE3, OLFM1, ORM1, ORM2, OS9, OSMR, P2RX4, P3H1, P4HA1, PAFAH1B1, PAICS, PBXIP1, PCDH7, PCSK5, PCSK9, PDGFRL, PDIA3, PDIA4, PECAM1, PEPD, PGK1, PIGK, PIGR, PKM, PLA2G15, PLA2R1, PLAU, PLAUR, PLD3, PLOD1, PLOD2, PLOD3, PLS1, PLS3, PLTP, PLXNA1, PLXNA3, PLXNB2, PLXND1, PODXL2, PON1, PON2, PPIB, PPT1, PPT2, PRNP, PROC, PROCR, PROM1, PRSS23, PSAP, PSG11, PSG2, PSG4, PTGDS, PTGES3, PTGFRN, PTGR1, PTPRB, PTPRF, PTPRG, PTPRH, PTPRJ, PTPRK, PTPRM, PTPRN2, PTPRS, PVR, PXDN, QPCT, RAD23B, RARRES1, RBBP7, RELN, RFNG, RNASE1, RNASET2, ROBO1, ROR1, S100A8, S100A9, SCARB1, SCARB2, SCUBE1, SDF2L1, SELENOP, SELL, SEMA3C, SEMA4B, SEMA4C, SEMA4D, SEMA7A, SERPINA1, SERPINA10, SERPINA3, SERPINA5, SERPINA6, SERPINB1, SERPINB2, SERPINC1, SERPIND1, SERPINE1, SERPINE2, SERPING1, SERPINH1, SERPINI1, SET, SGCE, SH3GL3, SIL1, SLC2A1, SLC39A10, SLC39A6, SLC3A2, SLC6A14, SLIT2, SNRNP70, SNX27, SOD2, SORL1, SORT1, SOST, SP1, SPOCK2, SPP1, SSB, SSR2, ST14, ST3GAL1, ST3GAL2, ST3GAL4, ST3GAL5, ST8SIA4, STAU1, STC2, STT3A, STT3B, SULF2, SUMF1, SVEP1, SYPL1, TAF15, TF, TFPI, TFPI2, TFRC, TGFB1, TGFB2, TGFBI, THBD, THBS1, THBS3, TIMP1, TLE5, TLL1, TMEM132A, TMPO, TNC, TNFRSF11A, TNFRSF11B, TNFRSF1A, TNFRSF21, TOR1A, TOR1B, TPBG, TPI1, TPP1, TPP2, TRPC7, TSPAN3, TSPAN8, TUBA1C, TYRO3, UBA1, UGDH, UGT1A6, ULBP2, VASN, VCAM1, VCAN, VNN1, VPS35, VTN, WDR1, WNT5A, YBX1

Column: pone.0081921.pdf-2-Gene_symbol
Genes (20): ADAMTS15, ADAMTS7, AFP, AZGP1, BMP6, DKK1, DKK3, FN1, JAG1, KNG1, LAMA5, LTBP1, LTBP3, MST1, PIP, PRSS23, RNASE1, SELENOP, SERPINA5, TGFB2

Column: pone.0081921.s006.xlsx-Sheet5-Unnamed_3
Caption: S1 . The differentially expressed glycopeptides between the two cell lines are shown in **Table S6**  The differentially expressed N-glycopeptides between MHCC97L and HCCLM3 cell lines. (XLSX)  Click here for additional data file
Genes (519): A2M, A4GALT, ABCA1, ACP2, ADAM10, ADAM15, ADAM17, ADAM9, ADAMTS15, ADAMTS7, ADAMTSL4, ADGRG6, AFM, AFP, AGRN, AHSG, AMIGO2, ANGPT1, ANGPTL2, ANGPTL3, ANGPTL4, ANO1, ANPEP, ANTXR1, APLP1, APMAP, APOB, APOD, APOH, APP, ASAH1, ASGR2, ASPH, ATF6B, ATP1B3, ATP6AP1, AXL, AZGP1, B3GALNT1, B3GNT2, B4GALT3, BAMBI, BCAM, BCHE, BGN, BMP1, BMP2, BMP4, BMP6, BOC, BPIFB1, BPIFB2, BPNT2, BSG, BTD, BTN2A1, C1R, C1S, C2, C3, C4BPB, CADM1, CADM4, CALML5, CALU, CANT1, CCDC126, CD109, CD151, CD276, CD33, CD44, CD46, CD47, CD55, CD58, CD63, CD7, CDH17, CDH2, CDH5, CDH6, CDHR2, CDHR5, CEACAM1, CEACAM6, CELSR1, CELSR2, CEMIP2, CES1, CFH, CHST11, CLDND1, CLIC1, CLMP, CLN5, COCH, COL12A1, COL14A1, COL3A1, COL5A2, COL6A1, COL6A2, COL6A3, COL7A1, COLGALT1, CP, CPA4, CPD, CPE, CPQ, CPVL, CREG1, CRELD2, CRTAP, CSF1, CSF2, CSF2RA, CSPG4, CTBS, CTSA, CTSB, CTSC, CTSD, CTSH, CTSL, CTSV, CTSZ, DAG1, DCBLD1, DCBLD2, DCN, DGCR2, DKK1, DKK3, DNER, DPP4, DSC2, DSG1, DSG2, ECE1, ECM1, EEF1A1, EFHD2, EFNA1, EFNA3, EFNA4, EFNA5, EFNB1, EGFR, EIF4B, EML4, ENO1, ENPP1, ENPP2, ENTPD5, EPHA2, EPHB2, ERAP1, ERAP2, ERBB3, ERO1A, ESAM, EXT1, EXT2, F2, F3, F5, FAM234A, FAT1, FBLN1, FBLN7, FBN1, FBN2, FCGBP, FCGRT, FGB, FGFR3, FGFR4, FGFRL1, FGG, FKBP10, FKBP9, FLNA, FLRT2, FN1, FRAS1, FRRS1, FSTL1, FUCA1, FUCA2, GAA, GALNT11, GALNT5, GAPDH, GBA1, GCNT2, GCNT3, GDF11, GDF15, GFRA1, GGH, GGTLC2, GINM1, GLA, GLB1, GLB1L, GLG1, GLT8D1, GNPTG, GNS, GOLM1, GPC1, GPC3, GRN, GUSB, GXYLT1, HEXA, HFM1, HGSNAT, HNRNPD, HP, HPX, HRG, HS2ST1, HSP90B1, HSPA13, HSPA8, HSPG2, HYOU1, ICAM1, ICAM2, ICOSLG, IFNAR2, IGF2R, IGFBP3, IGFBPL1, IGSF3, IL13RA2, IL17RA, IL1R2, IL6ST, IL7R, INHBB, INHBE, INSR, ITGA1, ITGA2, ITGA3, ITGA5, ITGA6, ITGAV, ITGB1, ITGB5, ITIH2, JAG1, KHSRP, KIRREL1, KNG1, L1CAM, LAMA3, LAMA5, LAMB1, LAMB2, LAMC1, LAMP1, LAMP2, LCN2, LDLR, LFNG, LGALS3BP, LGMN, LIF, LIPA, LIPJ, LNPEP, LOX, LOXL2, LOXL4, LRG1, LRP1, LRP10, LRP11, LRP12, LRP4, LRP5, LRPAP1, LSAMP, LTBP1, LTBP3, LTBP4, LTBR, LUM, LYVE1, MAN2A1, MAN2A2, MAN2B1, MAN2B2, MANBA, MARCKS, MASP1, MBTPS1, MDGA1, MEGF6, MEGF8, MERTK, MET, MFGE8, MGAT4B, MGAT5, MIA3, MICA, MICB, MILR1, MINPP1, MPZL1, MRC2, MSLN, MST1, MUC5AC, MUC5B, MYRF, NAGLU, NCR3LG1, NCSTN, NECTIN1, NEO1, NEU1, NMB, NOMO2, NOP56, NPC1, NPTN, NPTX1, NRCAM, NRP1, NRP2, NRXN2, NT5E, NUP210, NUP98, NXPE3, OLFM1, OLFML3, ORM1, ORM2, OS9, OSMR, P2RX4, P3H1, P4HA1, PBXIP1, PCDH7, PCDHB6, PCSK5, PCSK9, PDGFRL, PECAM1, PIGR, PIP, PKDCC, PKM, PLA2G15, PLA2R1, PLAU, PLAUR, PLBD2, PLD3, PLOD1, PLOD2, PLOD3, PLTP, PLXNA1, PLXNA3, PLXNB2, PLXND1, PODXL2, POFUT2, POGLUT1, POGLUT2, PON1, PON2, PPIAL4G, PPIB, PPT1, PPT2, PRNP, PROC, PROCR, PROM1, PRSS23, PRSS56, PSAP, PSG11, PSG2, PSG4, PSG8, PTGDS, PTGFRN, PTPRF, PTPRG, PTPRH, PTPRJ, PTPRK, PTPRM, PTPRN2, PTPRS, PVR, PXDN, QPCT, QSOX1, QSOX2, RARRES1, RBBP7, RELN, RFNG, RNASE1, RNASET2, ROBO1, ROR1, RXYLT1, SCARB1, SCUBE1, SEL1L2, SELENOP, SELL, SEMA3C, SEMA4B, SEMA4C, SEMA4D, SEMA7A, SERPINA1, SERPINA10, SERPINA3, SERPINA4, SERPINA5, SERPINA6, SERPINB1, SERPINB2, SERPINC1, SERPIND1, SERPINE1, SERPINE2, SERPING1, SERPINH1, SERPINI1, SEZ6L2, SGCE, SIAE, SIL1, SLC2A1, SLC39A10, SLC39A6, SLC3A2, SLC6A14, SLIT2, SMOC1, SORL1, SORT1, SSR2, ST14, ST3GAL1, ST3GAL2, ST3GAL4, ST3GAL5, ST8SIA4, STAU1, STC2, STT3A, STT3B, SULF2, SUMF1, SVEP1, SYPL1, TAF15, TF, TFPI, TFPI2, TFRC, TGFB1, TGFB2, THBD, THBS1, TIMP1, TLL1, TM9SF3, TMEM132A, TMEM87A, TMEM87B, TMPO, TNC, TNFRSF11A, TNFRSF11B, TNFRSF1A, TNFRSF21, TOR1A, TOR1AIP1, TOR1AIP2, TOR1B, TOR4A, TPBG, TPP1, TPP2, TRPC7, TSPAN3, TSPAN8, TSPAN9, TTYH3, TYRO3, UBA1, UGT1A6, ULBP2, VASN, VCAM1, VCAN, VNN1, VSIG10L, VTN, ZPBP2
